Gene lists read by software from the paper's tables and supplementary files (Rummagene). Names were converted to human gene symbols, whatever the organism studied; row order is not kept.

Genes (8): RAPGEF2, DOCK5, ROCK2, RAPGEF6, BACH1, PIKFYVE, ROCK1, DOCK4
Column: elife-59696-fig1-data1.xlsx-Figure_1D-Unnamed_1
Caption: regulation of BACH1 and motility gene expression by RKIP. For the source data, see **Figure 1—source data 1**  Source data files for Figure 1D and E, Figure 1—figure supplement 1D and Figure 1—figure supplement 2D

Genes (7): HMOX1, ITGA1, DOCK4, RAPGEF2, RAPGEF6, PIKFYVE, ROCK2
Column: elife-59696-fig1-data1.xlsx-Figure_1E-Unnamed_1

Genes (16): ROCK2, BACH1, PIKFYVE, ITGA1, RAPGEF6, APC, DDR2, ARL13B, NFATC2, RAPGEF2, ADAM10, ROCK1, DOCK5, DOCK4, ADAM17, PEBP1
Column: elife-59696-fig1-data1.xlsx-suppl_1D-Unnamed_1

Genes (15): ROCK2, DOCK4, ROCK1, RAPGEF2, BACH1, DDR2, RAPGEF6, PIKFYVE, ITGA1, ADAM10, ARL13B, DOCK5, ADAM17, NFATC2, APC
Column: elife-59696-fig1-data1.xlsx-suppl_2D-Unnamed_1

Genes (248): MAP3K2, JAK3, NUAK1, IRAK4, ILK, GSK3B, SIK2, CSF1R, YES1, CSNK1G2, NME4, BMPR1B, CDK12, TESK1, RPS6KA3, EPHB2, CLK3, AGK, PIK3C3, MAPK8, TBK1, TAOK1, CDK7, PKN1, PIP4K2B, FGFR1, STK24, SYK, CAMK2G, ROCK2, CSNK1G1, EPHB4, PDXK, MELK, PTK2, PIP4K2A, CLK2, FER, PRKD2, CDK1, MTOR, STK33, CDK14, CDK5, RIOK2, STK4, SLK, NEK9, MAPK6, HK1, TNK1, PDGFRA, CSNK2A2, EIF2AK2, TNK2, DMPK, SRC, PRKCA, SIK1, PRKD3, CLK4, MAP2K6, MAP3K1, AAK1, CDK2, MAP4K2, EIF2AK4, MAP3K20, MAST4, RPS6KA2, INSR, BMPR1A, SGK3, STRADA, CLK1, TK2, ABL1, TGFBR2, MAP2K2, FES, EPHB3, ERN1, MAPK1, PRKCQ, IKBKB, TTK, RIPK1, MAPK3, PAK4, STK32C, DAPK3, DAPK2, ULK3, MARK2, AURKB, IKBKE, EPHA4, BMPR2, GAK, MAP3K4, CSNK2A1, MERTK, FYN, STK38, TLK1, ACVR2A, EPHA2, TP53RK, EPHA7, DDR1, CDK4, BTK, BMP2K, PRKCD, PRKG1, MAPK15, PKN2, TEC, AKT2, SRPK2, IPMK, GRK6, EGFR, NEK2, DCK, FLT4, TNIK, PIKFYVE, FGR, TYK2, GSK3A, IRAK1, FN3KRP, PKMYT1, LCK, PFKP, STK10, IRAK3, ATM, CDC42BPB, MAP3K3, BCKDK, PFKL, RPS6KA1, DYRK1A, PTK2B, PI4K2B, PRKAA2, ACVR1, ACVR1B, LATS1, IGF1R, PTK6, CDK16, PRKCB, TAOK3, LYN, MINK1, PLK1, KHK, MAP4K3, PRKAA1, MAP2K4, CHEK2, NEK3, MAP3K6, HCK, CDKL5, MAPK9, PKN3, CHUK, AURKA, CAMK1D, PIP4K2C, MAP3K9, RIPK2, MYLK, LIMK2, CSNK1A1, FN3K, PDGFRB, CAMK4, BUB1, MAPK14, FRK, HK2, DDR2, PHKG2, OXSR1, AKT1, CSNK1G3, CDK17, MARK3, NEK7, ABL2, JAK1, PKM, BMX, MAP3K11, PRKD1, STK11, LIMK1, CSK, STK26, CHKA, STK38L, CDK9, MAP2K5, CDK18, EPHA3, BRAF, PGK1, STK3, CDK19, TEK, CSNK1E, SRPK1, PLK4, NUAK2, MAP4K1, CSNK1D, RPS6KA4, TAOK2, STK35, VRK2, CHEK1, LATS2, TGFBR1, PRKDC, CDK8, MAP2K3, WEE1, PRKACB, CHKB, AXL, ROCK1, CDK13, CDK6, ADK, MAP2K1, RPS6KA5, MAP4K5, MET, RPS6KB1, STK16, MARK1, CDK10, MAP3K5
Column: elife-59696-fig2-data1.xlsx-Sheet1-Gene; elife-59696-fig2-data1.xlsx-Sheet1-Gene_1
Caption: from mouse xenografts, RKIP significantly altered the functional capture of 30 kinases (Figure 2A, **Figure 2—source data 1**)  Source data for the MIB-MS analysis of RKIP-expressing BM1 xenograft tumors

Genes (165): SLK, CDK17, LYN, SRC, STK38, MAST4, PDXK, CDK1, CDK2, STK24, BMX, FN3K, MERTK, AURKA, DMPK, GAK, FRK, LATS1, TP53RK, LIMK2, JAK3, SIK2, CHKB, BRAF, PHKG2, TBK1, BMPR2, IGF1R, DAPK3, MINK1, ERN1, CDK4, IRAK4, GSK3A, CDK16, PTK2, EPHA7, LCK, CHUK, HK1, FGR, TEC, CDK6, EPHB2, CLK3, CDK12, FER, CDK5, DAPK2, RIPK1, VRK2, TLK1, NUAK1, OXSR1, PTK6, TNK1, DDR2, TTK, CDC42BPB, ABL2, TNIK, BUB1, GRK6, NEK3, PLK1, INSR, ROCK1, MARK3, TAOK2, CHEK1, MAP3K20, MTOR, CHEK2, EPHB4, DCK, STK3, PKN3, CDK19, NEK2, TESK1, IRAK1, NEK9, TAOK1, TNK2, NUAK2, FGFR1, EPHA4, STK4, JAK1, LATS2, IPMK, EPHB3, FYN, CDK13, MYLK, ULK3, SLC12A7, ILK, CDKL5, MARK2, TAOK3, HCK, RIPK2, PTK2B, CLK1, STK11, BMP2K, LIMK1, CDK9, CHKA, SGK3, CLK4, PRKDC, AKT1, NEK7, EPHA3, PKN1, ATM, STK16, PLK4, IKBKB, CDK18, HK2, ABL1, TEK, WEE1, AGK, GSK3B, SRPK1, ROCK2, MARK1, MET, PAK4, SIK1, EGFR, STK35, MELK, AURKB, DDR1, KHK, CSK, STK33, IRAK3, CSF1R, BTK, ACVR1, PGK1, SRPK2, CLK2, RIOK2, CDK14, ADK, AKT2, CDK7, IKBKE, AAK1, CDK8, STK10, TYK2, AXL, PKN2, EPHA2, STK26, FES, CDK10
Column: elife-59696-fig2-data1.xlsx-Sheet1-Kinase; elife-59696-fig2-data1.xlsx-Sheet1-Kinase_1

Paper: PMC8128439
